Gene lists read by software from the paper's tables and supplementary files (Rummagene). Names were converted to human gene symbols, whatever the organism studied; row order is not kept.

Genes (40): LMO7 SRRM2 KPNA2 ZC3HC1 GTF3C1 FEN1 ZNF395 RPL19 TRIP12 TRIM28 PHF8 PRR5 PPME1 NHS GOLGA4 PLRG1 MYBBP1A ARHGEF2 CDK13 PROSER2 NUP153 MATR3 CTR9 RIF1 SIN3A HIVEP1 CAMSAP2 TBC1D4 CWC25 MYCBP2 HNRNPM OGT SENP2 ADD1 OSBPL11 RBM7 MAP4 XRCC6 TICRR RBM14
Column: gb-2011-12-8-r78.nxml--Gene_name
Caption: occurred in vivo as shown by their inclusion in the PhosphoSite and/or PHOSIDA databases [**1**]  Selected Chk1 substrates identified in this screenADD1ARHGEF2C10orf47CAMSAP1L1CCDC49CDC2L5CTR9FEN1GOLGA4GTF3C1HIVEP1HNRNPMKPNA2LMO7MAP4MATR3MYBBP1AMYCBP2NHSNUP153OGTOSBPL11PHF8PLRG1PPME1PROTOR1RBM7RBM14RIF1RPL19SENP2SIN3ASRRM2TBC1D4TICRRTRIM28TRIP12XRCC6ZC3HC1ZNF395

Paper: PMC3245618
